Source: Rummagene, which extracts columns of genes from supplementary tables. Genes are given as human symbols even where the study used another organism, and not in the table's order.

Genes (5): SPIB NFATC2 ZNF354C CREB1 SOX10
Column: ijmm-41-03-1349.nxml--Model_name
Caption: (profile score threshold 80%) were identified. Among them, 5 were filtered (relative score >1.000; **Table III**)  Transcription factor binding sites predicted by the JASPAR databaseCREB1SPIBNFATC2ZNF354CSOX10

Paper: PMC5819909
